Source: Rummagene, which extracts columns of genes from supplementary tables. Genes are given as human symbols even where the study used another organism, and not in the table's order.

Genes (899): A2M, ABCD1, ABCF1, ABL1, ABRAXAS1, ACACA, ACD, ACER2, ACP4, ACTC1, ACTN3, ACTR3B, ACVR1C, ADCYAP1, ADCYAP1R1, ADGRG6, ADNP, ADPGK, ADRA1A, ADSS2, AFDN, AGER, AGO4, AGT, AHSG, AIF1L, AIM2, ALDH1A2, ALG11, ALK, ALKBH1, ALOX12, ANAPC5, ANGPTL8, ANXA1, ANXA2, AP3M1, APC, APOA1, APOA2, APOE, AR, ARAP1, ARF1, ARHGEF17, ARHGEF38, ARHGEF7, ARID1A, ARNT, ARRDC3, ASAH2, ASIC3, ATG14, ATOH8, ATP1B1, ATP5F1A, ATP6V1B1, ATP6V1C2, ATP6V1D, AURKA, AURKB, AVP, AXL, B4GALNT1, B4GALNT2, BAG4, BAIAP3, BAX, BBS7, BCAP29, BCAR1, BCAS3, BCL10, BCL2, BCL2L1, BCR, BDKRB1, BDKRB2, BECN1, BIRC6, BLM, BLOC1S1, BMPR1A, BMPR2, BRAF, BRCA1, BRCC3, BRINP1, BTK, C1QBP, C1QTNF1, C21orf91, C2CD3, C8A, CACNG8, CAMK2D, CAPRIN1, CASP8, CASR, CATSPER2, CAV3, CBLL1, CBY1, CCAR2, CCDC85C, CCDC88B, CCL14, CCL19, CCL3L1, CCL8, CCND1, CCT5, CD101, CD14, CD244, CD300A, CD34, CD36, CD4, CD40LG, CD74, CD81, CD93, CDC37, CDC7, CDK5R1, CDON, CEMIP, CEP152, CHGA, CHML, CHP1, CHRNA6, CIRBP, CLASP1, CLASP2, CLCA1, CLDN1, CLIC1, CLP1, CLTA, CLU, CMTM5, CNOT4, CNR2, CNTN4, COBL, COL4A1, COL4A3, COX7A2L, COXFA4L2, CPLX3, CRACR2B, CRHBP, CRIPTO3, CRK, CRKL, CRYBA4, CSF1R, CSF3, CSNK1A1L, CSNK2A2, CST9, CTDSPL2, CTHRC1, CTNNBIP1, CTNS, CTSV, CTSZ, CUL4A, CUL7, CXADR, CXCL12, CXCL9, CYBB, CYC1, CYFIP2, CYLD, CYP19A1, CYP1B1, CYP26B1, CYP3A7, DAAM1, DAB1, DAB2, DAB2IP, DACT3, DCHS2, DDB1, DDB2, DDX3X, DEFA3, DEFB123, DEFB127, DENND4C, DHFR2, DHX36, DHX9, DIAPH1, DLG1, DLG5, DNAJA3, DNASE2, DNM1, DNM2, DOC2B, DOCK2, DPP6, DPT, DRAXIN, DRD2, DSCAM, DUSP22, DYNC1I2, DYNLL1, E2F1, E2F7, E4F1, ECT2, EDN2, EEF2K, EGF, EGFR, EGLN3, EIF3C, EIF5A2, ELANE, ELP3, EMB, EMP2, ENPP7, EOMES, EPB41L5, EPCAM, EPHA1, EPHB1, EPHB3, EPHB6, EPN2, ERBB3, ERCC3, ERCC6, ETV5, EXOSC7, EYA2, EZH2, F11R, F2, F2R, F2RL2, FABP3, FASLG, FBXO4, FBXO5, FBXW5, FCER1G, FCGR2B, FER, FFAR1, FGA, FGD3, FGF13, FGF17, FGF2, FGF5, FGF7, FGF9, FGFR3, FHL1, FKBP1B, FKBP4, FKBP8, FLCN, FMC1, FMN2, FNIP1, FOS, FOSB, FOXE1, FOXG1, FOXO1, FOXP3, FPR2, FRAT2, FRS2, FYCO1, FZD5, FZD6, GABRR1, GABRR3, GALNTL5, GAPDHS, GATA1, GATA2, GBP1, GCNT2, GCNT4, GDE1, GDF5, GDF7, GEN1, GH1, GHSR, GINS2, GM2A, GMFG, GNAI3, GNAO1, GNAQ, GOLGA3, GORASP1, GOT1, GPAM, GPC3, GPER1, GPI, GPR37, GPRASP1, GPX1, GRB7, GRHL2, GRIA1, GRIP1, GSDMD, GSN, GSTO1, H1-1, H1-7, H3-3A, H3C10, H4C16, H4C6, HAUS3, HCLS1, HDAC2, HEATR1, HEMGN, HEPH, HEY2, HFE, HIF1A, HIKESHI, HIPK2, HLA-DPA1, HLA-F, HMGA2, HMGB1, HMGB2, HMOX1, HNRNPD, HOOK3, HOXA5, HOXA9, HOXD9, HPCA, HPRT1, HPS4, HSD17B10, HSD17B7, HSPA4, HTR1A, HTRA2, HYAL1, HYAL2, HYKK, ICAM1, ICE1, ID1, ID2, IFNA17, IFNA2, IFNG, IFT52, IGBP1, IGF1R, IGFBP2, IGSF22, IKBKB, IL12A, IL13RA2, IL15, IL2, IL20RB, IL21, IL31RA, IL33, IL6, INHA, INPP5K, INS, INSR, INTS6, IPO8, ISL1, ITGA2, ITGAL, ITGB1BP1, ITPKB, ITSN2, IWS1, JAGN1, JCAD, KALRN, KANK2, KCNA1, KCNA5, KCNA6, KCNAB1, KCNK3, KCNMB1, KCNS2, KDM4A, KIF22, KIF5B, KIFC1, KIT, KLF13, KLF9, KLRK1, KRT80, KRT82, KRTAP12-1, KRTAP13-2, KRTAP20-2, LDB1, LDHC, LDLR, LEP, LIF, LILRB1, LMOD3, LOXL3, LPGAT1, LRP1, LRRK2, MAD2L1, MADD, MAF, MAGEL2, MAP1LC3A, MAP3K15, MAP3K5, MAP4K2, MAPK14, MAPK8IP2, MAPKAPK2, MAPKBP1, MAPT, MATN2, MAX, MC1R, MCM2, MCOLN3, MDM2, MDM4, MED1, MEGF8, MELTF, MEX3C, MFAP2, MIA3, MIF, MMADHC, MMD2, MOV10L1, MPP7, MRE11, MSN, MSX2, MTHFD1L, MTLN, MTMR8, MTREX, MUC1, MUC7, MVD, MYB, MYCBP2, MYL11, MYO1C, MYO1E, MYO5A, MYRIP, NABP1, NACC1, NAPA, NAT14, NCBP1, NCBP2, NCOR1, NCS1, NDEL1, NDFIP2, NDNF, NDUFA9, NDUFB1, NEB, NEDD1, NEDD4L, NEK7, NFE2L2, NGF, NHERF1, NIBAN2, NIPBL, NIPSNAP2, NLE1, NLK, NME3, NMI, NOD2, NOG, NOL6, NOP53, NOS1, NOS1AP, NOS2, NOTCH1, NOX1, NOX4, NOX5, NPHP3, NPHP4, NPM1, NPRL3, NR0B1, NR2C2, NRARP, NRP1, NRXN3, NSD2, NSF, NSL1, NSMCE1, NT5C3A, NTF3, NTNG2, NTRK3, NUAK1, NUMB, NUP153, NUP155, NUP54, NUP62, NUS1, OGT, ONECUT1, OPN1MW, OPRM1, OR10S1, OR1L4, OR2T12, OR4C3, OR4D2, ORMDL1, OTUD6A, OVOL1, P2RX4, P2RY11, P2RY12, P2RY4, PABPC1L, PAK1, PAN3, PANX3, PARD3B, PARD6B, PARP1, PAX5, PAX6, PBLD, PCDHB5, PCLAF, PCSK6, PDCD10, PDE4DIP, PDGFC, PDGFD, PDK1, PDK2, PDX1, PDXK, PFAS, PFN2, PFN4, PGM2, PGR, PIEZO1, PIGR, PIK3C2G, PIK3CB, PINK1, PIP5K1B, PKM, PLA2G5, PLA2G6, PLCB1, PLCB2, PLK5, PLPP3, PLXNA3, PLXNB2, PMEPA1, PNPT1, POLG, POMT2, POU4F2, PPARA, PPARD, PPFIA2, PPFIA3, PPIA, PPM1F, PPP1R9A, PPP2R5E, PPP3CB, PPT1, PRDX5, PREPL, PREX1, PRKAA1, PRKAA2, PRKAG1, PRKAG2, PRKCA, PRKCD, PRKCE, PRKCI, PRKD1, PRKDC, PRKN, PRMT2, PROX1, PRPS1, PSAP, PSEN1, PSG1, PSMA3, PSMA5, PSMA8, PSMB3, PSMB7, PSMC2, PSMC6, PSMD14, PSMD2, PSMD8, PSMD9, PSME1, PSME4, PSMG1, PTBP1, PTBP3, PTEN, PTGER2, PTGES2, PTN, PTPN1, PTPN11, PTPN22, PTPRC, PTPRJ, PTPRO, PTTG1, PTTG1IP, PWP1, PYCARD, PYDC2, PYHIN1, QPRT, RAB21, RAB30, RAB35, RAD1, RAN, RAPGEF2, RARB, RASSF1, RB1CC1, RBM19, RBM3, RBMY1F, RBP4, RESF1, RFK, RFTN1, RFX3, RGS20, RHAG, RHBDD1, RHOA, RHOBTB3, RHOT1, RIGI, RIPK1, RNASEL, RNASET2, RNF217, ROBO1, ROCK1, ROMO1, RORB, RPGRIP1L, RPL14, RPL22L1, RPL37A, RPS14, RPS24, RPS6KA4, RPS9, RPTOR, RRM2B, RYR2, S100A12, S100A7, SARM1, SASS6, SBNO2, SCAMP5, SCMH1, SCPEP1, SCRIB, SEMA4A, SEMG1, SENP1, SERP1, SERPINE2, SERPINF1, SETDB1, SFRP1, SFRP2, SH2D1B, SH3RF1, SHANK3, SHH, SHMT1, SHOX2, SIGLEC11, SIRT1, SIRT3, SIX1, SIX5, SLC11A1, SLC15A4, SLC17A5, SLC25A12, SLC26A6, SLC26A7, SLC30A1, SLC30A8, SLC35A3, SLC35B4, SLC35G1, SLC39A12, SLC46A2, SLC4A9, SLC5A7, SLC6A5, SLC7A11, SLC9B2, SMARCA2, SMARCB1, SMCHD1, SMO, SMR3A, SMURF1, SNF8, SNX3, SOD3, SOX18, SOX4, SP1, SPACA3, SPI1, SPIRE2, SPRED2, SPTB, SPTSSB, SRF, SRGN, ST3GAL4, STAC, STAP1, STARD7, STAT3, STXBP4, SULT1C2, SUMO1, SYK, SYT5, SYT8, TAF11, TAF12, TAL1, TARBP1, TARS2, TBL1X, TBX5, TBXA2R, TCF12, TCTN1, TEAD2, TENT4B, TFRC, TG, TGFB1, TGFB2, TGFBR1, THOC1, TIMP1, TINAGL1, TIRAP, TKFC, TLR3, TLR4, TM7SF3, TMED1, TMEM100, TMEM176B, TMEM67, TMOD3, TMSB4X, TNF, TNFRSF19, TNFSF13, TNFSF14, TNKS2, TNNI1, TNNI2, TNP2, TNS3, TOMM7, TP53, TPD52L1, TPGS1, TPR, TPRA1, TPX2, TRABD2B, TRADD, TRAF2, TRAK1, TRIAP1, TRIM33, TRIM34, TRPM1, TRPM2, TRPM4, TRPV4, TSC1, TSPY3, TXNDC12, TYR, TYRO3, TYROBP, UBE2N, UCHL5, UCP2, UHMK1, UNC13D, USH2A, USP51, VAMP2, VAMP7, VEGFA, VILL, VMA12, VPS41, WAPL, WDR1, WFDC10A, WIPI2, WNT1, WNT10B, WNT11, WNT2, WNT3, WNT3A, WNT4, WNT5A, WNT7A, WT1, YEATS4, YWHAZ, ZBTB46, ZC3H10, ZC3H12A, ZFPM1, ZFYVE27, ZMIZ1, ZMPSTE24, ZMYND8, ZNF207, ZNF296, ZNF385A, ZNF501, ZNF580, ZNF93, ZP2
Column: bt-30-1-98-supple2.xlsx-GO_BP-Unnamed_138

Genes (900): AACS, AASDH, ABAT, ABHD10, ABR, ACADM, ACAP3, ACHE, ACOD1, ACOT9, ACP5, ACSL1, ACTG1, ACTN4, ACVR1B, ACVR2B, ADAM9, ADD1, ADIPOQ, ADNP, ADRA1A, ADRB2, AGO1, AGT, AGTR1, AHSP, AK3, AKAP6, AKIRIN1, AKR1B1, AKR1C3, AKT2, ALS2, ANKIB1, ANXA1, AP2A1, AP3B1, AP3S1, APAF1, APEX1, APOA2, APP, ARF6, ARG1, ARHGAP44, ARHGEF15, ARL3, ARRB1, ARRB2, ASAH2, ASB11, ASCL1, ATF6, ATG5, ATP5ME, ATP6V0E2, ATP6V1B2, ATP8B3, ATRX, ATXN10, ATXN2, AVP, AXL, B3GAT3, B9D1, BACE1, BACE2, BAG3, BARD1, BCAS3, BCCIP, BCL11A, BCL2, BCL2L2, BCL6, BGLAP, BMP10, BMP2, BMP4, BMPR2, BPNT2, BPTF, BRAF, BRCA1, BSCL2, BTC, C1QBP, C1QTNF3, C2CD5, C8B, CACNA1G, CACNB3, CACNG5, CACNG7, CACUL1, CALB1, CALHM1, CALM1, CALM2, CALR3, CAPN10, CARD8, CASK, CASP8, CASQ1, CASR, CASS4, CAV1, CAV3, CAVIN3, CBLL2, CC2D1A, CCDC63, CCK, CCKBR, CCL15, CCL20, CCL4, CCM2, CCN3, CCNB1, CCR10, CCR6, CCT3, CD14, CD2, CD300LF, CD36, CD40, CD46, CD47, CD74, CD80, CDC25A, CDC37, CDC40, CDC45, CDHR2, CDK5R2, CDK5RAP2, CDKL5, CDT1, CEACAM1, CEMP1, CEP131, CEP250, CEP97, CFD, CGB3, CHMP4B, CHN1, CHPT1, CHRNA10, CHST11, CKS1B, CLC, CLEC9A, CLIC2, CLRN1, CLTB, CLU, CMA1, CNIH2, CNNM4, CNOT1, CNOT12, CNP, COA3, COL4A2, COL6A3, COMMD7, COX5A, COX7B, CPEB3, CPLX4, CRB1, CRHR1, CRKL, CRP, CRYBB1, CSF1, CSH1, CSK, CSKMT, CST11, CST3, CTF1, CTNNB1, CTSS, CTTN, CUL3, CX3CR1, CYFIP1, CYP1A1, CYP27B1, CYP2A13, CYP2A6, DAB2IP, DAG1, DCC, DCTN1, DDAH1, DDX3X, DDX51, DEFA1B, DEFB124, DGKQ, DHX36, DHX9, DIAPH1, DICER1, DLG1, DLG2, DLL4, DMPK, DNAJB12, DNAJC7, DNM2, DNMT1, DNMT3B, DOC2A, DOCK7, DPEP3, DPF3, DPYSL3, DRD1, DRD3, DRD4, DYNC2H1, DYRK2, EDN1, EDN3, EGFR, EGR1, EIF2AK3, EIF2D, EIF3D, EIF4E, ELANE, ELOVL3, ELOVL4, EMB, EN1, ENO1, ENPP2, ENY2, EOMES, EPHA2, EPHA3, EPHB2, EPHB4, EPHX2, EPS8L1, ERBB2, ERBB4, ESCO2, ESPN, ESR1, EXOSC3, EXOSC4, EXPH5, EYA3, F2R, F2RL1, FABP5, FADD, FAM162A, FAM20C, FARP2, FASTKD5, FBXO4, FBXW11, FCGR2B, FCRL3, FERMT2, FETUB, FFAR1, FFAR2, FGB, FGD4, FGF10, FGF14, FGF16, FGF6, FGF8, FGFR2, FHL2, FKBP1A, FLNA, FLRT3, FOLR1, FOXF1, FOXJ1, FOXP3, FPR1, FPR3, FSTL4, FTO, FUZ, FXN, FZD7, GABRR2, GALK1, GALNT13, GALNTL6, GATA2, GATA3, GBA1, GBF1, GCG, GCLC, GFPT1, GFUS, GGN, GIP, GLI2, GLRX2, GOLGA4, GOLGA7, GOT2, GPAM, GPER1, GPLD1, GPM6B, GPR143, GPR183, GPSM3, GPX1, GRIA2, GRIN3A, GRN, GSC, GSKIP, GTSE1, H1-2, H1-8, H3-3B, H3-4, H3C2, H4C12, HAAO, HABP4, HACD2, HACL1, HAMP, HAP1, HCN2, HCRT, HDAC4, HGF, HIF1A, HIGD1A, HLA-DOA, HLA-DPB1, HLA-G, HMBOX1, HMGA2, HMGCR, HMOX1, HNRNPD, HNRNPU, HOXA10, HOXA6, HOXD10, HPN, HPRT1, HSF1, HSF4, HSP90B1, HSPA1A, HSPA5, HSPB8, HTR1B, IBSP, ICAM1, ID2, ID3, IFNA21, IFNB1, IFNGR1, IFT27, IFT54, IGF2, IL12B, IL17F, IL18, IL1RAPL2, IL20, IL27, IL3, IL33R, IL4, IL6R, IL7, ILK, IMPACT, INHBA, INPP5B, INPP5D, INPP5F, INPP5J, INPP5K, INS, INSIG2, INTS3, IRAK1, IREB2, IRS1, ISCU, ISL1, ISL2, ITGA4, ITGAM, ITGAV, JAK3, KAT2B, KCNA5, KCNA7, KCNC1, KCNMA1, KDM1A, KDM2B, KDM5A, KEL, KIF25, KIF26A, KIR2DL4, KISS1, KLKB1, KPNB1, KRTAP10-10, KRTAP13-3, KRTAP21-1, KRTAP26-1, KYNU, LCMT1, LEP, LEPR, LEPROT, LGR4, LHCGR, LIMD1, LIMK1, LIN7C, LIPC, LIPE, LIPG, LPAR3, LRP1, LRRC52, LRRK2, LSM4, LYN, LZIC, LZTS3, MAEL, MAG, MAGED1, MAN2A1, MAP1LC3A, MAP2, MAP2K1, MAP2K3, MAP3K5, MAPK14, MAPK3, MAPRE1, MBTPS1, MDM2, MECP2, MED12, MEF2A, MEFV, MEN1, MIB1, MICAL3, MIMS2, MINAR1, MIPEP, MIS12, MME, MMP14, MMP2, MPHOSPH10, MPIG6B, MRM1, MTERF2, MTF2, MTHFD1, MTHFD1L, MTIF2, MTOR, MUC20, MVK, MYADM, MYB, MYC, MYD88, MYO5A, NALF1, NANOS3, NCAM2, NCK2, NCKAP1L, NCOA1, NDC1, NDFIP1, NDUFAF2, NDUFB2, NEDD4, NEK5, NF1, NFATC2, NFIL3, NFKBID, NGFR, NHERF1, NIBAN2, NINL, NLGN3, NLRP3, NLRP7, NME4, NME8, NODAL, NOG, NOL12, NOS1, NOS2, NOSTRIN, NPTN, NR1H4, NR4A1, NR4A3, NRG2, NRK, NRROS, NRTN, NRXN1, NRXN3, NTAN1, NTF4, NTRK3, NUDT15, NUMA1, NUP133, NUP155, NUP93, NUS1, NXF3, OBSL1, OGG1, OR14C36, OR1C1, OR4S1, OR6T1, ORMDL3, P2RX4, P2RX5, P2RX6, P2RY6, PAK2, PAK3, PAQR3, PARK7, PAX6, PAXIP1, PCSK4, PCYOX1, PDE3B, PDGFRA, PDGFRB, PDK2, PDK3, PDPK1, PEBP1, PERP, PEX6, PF4, PFKFB2, PHB1, PHLDB2, PHOSPHO1, PIDD1, PIGV, PIK3C3, PIK3CA, PIK3CD, PINK1, PIP4K2B, PIP5K1C, PKD1, PKIA, PKIG, PKLR, PKN2, PKP4, PLA2G10, PLCB3, PLCD3, PLEK, PLEKHF1, PLEKHG3, PLK1, PLXND1, PMAIP1, PML, PMS2, PNPT1, PODN, PPARD, PPARG, PPARGC1B, PPM1D, PPM1F, PPP1R15A, PPP1R2B, PPP3CA, PPP3CB, PPP4R1, PRDX2, PRKAA2, PRKACA, PRKCB, PRKCG, PRKD2, PRMT1, PRNP, PROC, PRPS2, PRPSAP2, PRXL2C, PSEN1, PSG2, PSMA4, PSMA6, PSMB11, PSMB4, PSMB8, PSMC3, PSMD1, PSMD10, PSMD3, PSMD9, PSME2, PTEN, PTGER4, PTGS2, PTH, PTK2, PTK2B, PTK6, PTN, PTPN23, PTPRC, PTPRM, PTTG1, PVR, PYGO2, RAB11FIP3, RAB17, RAB18, RAB1B, RAB29, RAB31, RAC1, RAD9A, RAP2A, RAPGEF2, RARA, RARG, RBM10, RBM4, RBM8A, RBSN, RDX, REG1A, REN, REST, RETN, RGN, RGPD4, RGS11, RGS9, RHBDF1, RHOB, RIPK1, RIPK4, RNASE13, RNF113A, RNF144A, RNF168, RNFT1, ROBO2, ROR2, RPL38, RPL5, RPS10, RPS15, RPS25, RPS27L, RSAD1, RSPH1, RTEL1, RTN4R, RYR2, S100A8, S1PR1, SART3, SCARA3, SCFD2, SCO2, SCRT2, SCT, SCX, SEC16B, SELPLG, SEMA3D, SEMA4G, SEMA5A, SEMA6A, SERPINA3, SERPINB1, SERPINB4, SERPINF2, SERPING1, SETX, SEZ6L, SF1, SFN, SH2B1, SH3RF1, SHANK1, SHANK2, SHANK3, SHMT2, SHOX2, SIM2, SIRPA, SIRT1, SKIL, SKP1, SLAIN2, SLC16A13, SLC25A19, SLC25A26, SLC26A3, SLC2A4, SLC2A8, SLC38A9, SLC39A5, SLC45A3, SLC4A11, SLC6A18, SLC7A11, SLC7A8, SLK, SMAD3, SMAD7, SMARCA4, SMARCAL1, SMC3, SMG6, SMPD3, SMURF2, SMYD3, SNCA, SNCAIP, SNX4, SOCS6, SOX10, SOX6, SOX8, SOX9, SPDYA, SPIN3, SPINK13, SPIRE1, SPN, SPTBN1, SPTBN5, SQOR, SRC, SRPRB, SRRM2, ST6GALNAC6, ST8SIA1, STARD13, STAT3, STAT4, STIM1, STX3, SULT2B1, SUMO1, SUN1, SYBU, SYCP3, SYT1, SYT7, TAC1, TAF13, TARBP2, TARS1, TAT, TBC1D20, TBC1D25, TBK1, TBX20, TBX6, TCF4, TCTN2, TERT, TESPA1, TEX14, TFAP2B, TGFB1, TGFBR2, TGFBR3, TH, THEM4, TLR4, TLR7, TM4SF1, TMEFF2, TMEM107, TMEM198, TMIE, TMIGD2, TMOD2, TMOD4, TNC, TNF, TNFSF11, TNFSF13, TNFSF18, TNIK, TNNI2, TNNI3, TNR, TOGARAM1, TOR1B, TP53BP2, TP53RK, TP53TG5, TPPP2, TRAF2, TRAF5, TRERF1, TRIM15, TRIM29, TRIM62, TRIP13, TRPM1, TRPM2, TSPO, TSPOAP1, TSPY4, UBE2B, UBE2J1, UBQLNL, UGT3A2, UPF3B, USP14, USP19, USP33, USP6NL, USP9X, VANGL2, VAPA, VAPB, VASH1, VEGFA, VGF, VSNL1, VWC2, WASL, WDPCP, WDR36, WDR48, WDR93, WDTC1, WEE2, WFDC6, WFS1, WNT3A, WNT5A, WNT7B, WNT8A, WRAP53, XBP1, XRCC1, YY1, ZBTB1, ZC3H8, ZDHHC4, ZEB2, ZFYVE16, ZFYVE26, ZNF564, ZP3
Column: bt-30-1-98-supple2.xlsx-GO_BP-Unnamed_139

Genes (904): AANAT, ABCB5, ABCC8, ABCD1, ABCF1, ABL1, ABR, ACADVL, ACAP2, ACD, ACSBG1, ACSL1, ACSL3, ACSS1, ACTC1, ACTG1, ACTN2, ACVR2A, ADAM9, ADAR, ADCY10, ADCY9, ADGRA2, ADGRE5, ADIPOQ, ADM, ADORA2A, AGER, AGO1, AGT, AGTR2, AGXT2, AJUBA, AK7, AKR1C3, ALX1, ANG, ANK2, ANK3, ANP32E, ANXA1, ANXA7, AP2A2, AP2B1, APCS, APEX1, APOA4, APOB, APOBEC1, APOBEC3F, APPL1, AQP1, AQP3, AR, ARG1, ARG2, ARHGAP28, ARHGAP4, ARHGEF10L, ARID4A, ARRB1, ASB5, ASCL2, ATAD5, ATF5, ATG13, ATG4C, ATG5, ATL3, ATP13A2, ATP5F1B, ATP5MF, ATP5MGL, ATP5PF, ATP6V0C, ATP6V1H, ATXN2, AUTS2, AVPR1A, BAAT, BAK1, BAX, BCAR1, BCHE, BCL11B, BCL6, BCL9, BCO1, BCR, BEX3, BFAR, BICD1, BID, BIN1, BMP10, BMP4, BMP7, BORA, BPIFA1, BPY2, BRCA2, BUB1, C10orf90, C1QA, C8G, C9orf72, CAB39, CABP4, CACNA1A, CACNG4, CALCOCO1, CALM3, CAMK4, CAMSAP3, CANT1, CAPN1, CAPRIN2, CASK, CASP2, CASQ2, CASR, CAT, CAV1, CBARP, CBLN1, CCL16, CCL21, CCL3, CCL3L3, CCL5, CCN2, CCNB1, CCND1, CCNE2, CCNT1, CCR7, CD209, CD2AP, CD300A, CD34, CD3G, CD40LG, CD80, CD81, CD86, CD9, CDC123, CDC14B, CDC42, CDK5R1, CDK5RAP2, CDON, CEACAM1, CELF1, CEP131, CEP290, CEP76, CERS3, CHD7, CHEK2, CHMP2B, CHMP4C, CHMP5, CHODL, CHP1, CHRNA6, CHST1, CIDEA, CKS2, CLASP1, CLASP2, CLCN1, CLEC14A, CLIC1, CLPSL1, CLRN1, CLTC, CMA1, CMTM5, CNGB1, CNN3, CNOT6L, CNR1, CNTNAP1, COCH, COL7A1, COQ9, CORO1A, CORO1B, COX6A1, CPEB4, CPSF6, CREB3L1, CREBRF, CRK, CRMP1, CRYBB2, CSDE1, CSF1, CSF2, CSH2, CSNK2B, CST11, CSTL1, CTNNBIP1, CTPS1, CUL7, CXCL12, CXCL17, CXCL8, CYBA, CYBB, CYP1A1, CYP1A2, CYP26B1, CYP2A7, CYP2B6, CYP4F3, CYP51A1, DAB1, DAB2, DAB2IP, DAG1, DAXX, DCHS1, DCLK2, DCN, DCX, DCXR, DDX39B, DECR2, DEFA1, DEFA1B, DEFB104B, DEFB114, DEFB125, DEFB129, DENND5A, DFFA, DGKI, DGKQ, DHX36, DKC1, DLG3, DNAJB8, DNM2, DNMT3A, DOCK1, DPF1, DPP4, DRD1, DRD2, DRD4, DSCC1, DSP, DTX1, DUSP15, DYNC2LI1, DYNLL1, E2F4, EDN3, EDNRB, EFNB2, EGR3, EIF4A3, EIF4EBP1, EIF4ENIF1, EIF4G1, EIF5, EIF5AL1, ELP4, ENO1, ENOPH1, EPHA2, EPHA4, EPHA5, EPHB6, EPO, ERBB4, EREG, ESR1, ETS1, ETV1, EVL, EZR, F2RL3, FAAP20, FABP4, FABP5, FADS1, FAM3A, FAM3D, FANCM, FAT4, FBLN1, FBXL15, FBXL20, FBXW4, FBXW7, FCN1, FCRL3, FERMT1, FES, FFAR3, FGF12, FGF7, FGF9, FGFR2, FGG, FHL3, FIGLA, FKBP1B, FLCN, FLRT2, FMNL3, FNDC3A, FOLR2, FOXA1, FOXB1, FOXC1, FOXD1, FOXF1, FOXJ1, FOXN2, FOXO1, FPR1, FXN, FZD6, FZD7, FZD8, GALK2, GALR1, GAMT, GAPDH, GAS6, GATA3, GBA1, GBP1, GCG, GCGR, GCLM, GGTLC3, GIPR, GJA1, GJB2, GLG1, GLI3, GLMP, GNL3, GNL3L, GOLGB1, GPD1L, GPR4, GPX2, GRIA3, GRIN1, GRIN3B, GRIP1, H1-3, H2BC9, H4C1, H4C11, H4C16, H4C9, HACD3, HAVCR2, HCRTR1, HDAC3, HDAC9, HECW1, HES1, HES4, HFE, HIPK1, HK1, HLA-E, HLA-G, HMGA1, HMGB1, HMGB4, HMGCS1, HMMR, HNF1A, HNF1B, HNRNPA2B1, HNRNPR, HOXA11, HOXA3, HOXA7, HRAS, HSF1, HSPA1B, HSPA5, HSPA8, HTR1D, HUS1B, ICAM1, ID3, ID4, IFI16, IFNB1, IFNG, IFNGR2, IFT172, IFT20, IGFBP1, IL10, IL12RB2, IL17RA, IL18RAP, IL1A, IL1B, IL1R2, IL27RA, IL4, ILDR2, ING2, INHA, INHBB, INS, INSIG2, IP6K3, IQGAP1, IQSEC1, IRAK2, IRF7, IRS2, ISCU, ITGA2, ITGA3, ITGAM, ITGB1, ITGB1BP1, ITGB2, ITGB3, JAML, JMJD1C, JMY, JTB, KALRN, KAT2A, KAT7, KCNA10, KCNAB1, KCNC2, KCND3, KCNE2, KCNE5, KCNMB1, KCNV1, KCTD11, KDM6B, KIF22, KIF5B, KLF7, KLRK1, KMT2B, KNG1, KRT83, KRTAP21-2, KRTAP23-1, LAMA1, LARS1, LATS1, LCE1D, LEPR, LGI1, LHX2, LIMCH1, LIME1, LMO4, LMX1A, LOXL3, LPAR1, LRP4, LRRK2, LY96, LYPD1, MACF1, MADD, MAFF, MAGOH, MAN1B1, MAP1A, MAP1B, MAP2K5, MAP2K7, MAP3K1, MAP3K4, MAPK14, MAPK8, MAPT, MAVS, MAX, MBIP, MBP, MC1R, MCEMP1, MDGA1, MED1, MEIS3, MESP2, MET, METTL14, METTL2A, MIB1, MIEF1, MIF, MME, MMP16, MMP7, MMP8, MMP9, MOG, MPC1, MPHOSPH6, MPPE1, MRNIP, MRPL13, MSL2, MSMO1, MT3, MTA3, MTHFR, MTMR2, MTNR1B, MTSS1, MUC17, MYC, MYH14, MYO1C, MYO5A, MYO7A, MYOC, NAA35, NALCN, NASP, NCBP1, NDN, NDST1, NDUFA13, NDUFB3, NECTIN2, NEFL, NEUROD1, NFIA, NFKB1, NFKB2, NFS1, NKX2-3, NLGN1, NLK, NLRP2, NNMT, NOCT, NOP2, NOS1, NOS3, NOTUM, NPPA, NPSR1, NPTN, NR1D1, NR1H4, NR4A1, NR4A2, NR5A2, NRG1, NRXN1, NRXN2, NTRK1, NUDT16, NUP54, NUP93, NUPR1, NXF2, ODAPH, OGDHL, ONECUT2, OR1A2, OR2T34, OR4D5, OR51F1, OR52B2, ORC1, ORMDL1, OSBP, OVOL2, OXA1L, P2RX7, PAK2, PAK3, PARN, PARP1, PARP11, PARP14, PAX1, PAX2, PCK1, PDCD10, PDCD5, PDE11A, PDE8A, PDGFB, PDK3, PDK4, PDPK1, PEA15, PEBP1, PEX7, PFKL, PFKM, PFN1, PHB2, PIGL, PIK3CA, PIK3CB, PIK3CG, PIK3R1, PIK3R5, PIM1, PIP5K1C, PITPNM2, PJA2, PKIG, PLA2G15, PLA2G6, PLCB4, PLCL2, PLD6, PLPP4, PLRG1, PLXNA3, PMAIP1, PML, PNLIPRP2, POLE3, POU4F1, PPARG, PPIB, PPM1E, PPM1F, PPP1CA, PPP1R10, PPP1R13L, PPP1R2B, PPP3CB, PPT1, PRDM2, PRDX2, PRELP, PRICKLE1, PRKACA, PRKACB, PRKAG1, PRKCD, PRKCE, PRKCI, PRKN, PRLR, PROS1, PRPSAP1, PSEN2, PSG3, PSMA5, PSMA7, PSMA8, PSMB5, PSMB8, PSMB9, PSMC4, PSMD10, PSMD11, PSMD2, PSMD4, PSME4, PTEN, PTGFR, PTK2B, PTK7, PTPN1, PTPN6, PTPRJ, PUS1, PXDN, PXN, RAB11B, RAB17, RAB18, RAB35, RAB38, RABEP1, RAC2, RAD21L1, RAD51, RAD54L, RAG1, RAPGEF1, RASD2, RASIP1, RASSF2, RBFOX2, RBM15, RBM22, RBM4, RBMY1A1, RC3H1, RCC2, RECK, RELA, RENBP, RFX3, RGS9, RHOA, RHOD, RHOQ, RIMS2, RNASEK, RNF216, RNF40, RNF8, RNLS, ROBO2, ROCK2, ROPN1, RPL23, RPL39, RPL7, RPS11, RPS15A, RPS26, RREB1, RRN3, RRP36, RSPO3, RTN4R, S100A1, S100A9, SAMD4A, SBNO2, SCARA3, SCN1A, SDK1, SELP, SEMA3G, SEMG2, SERPINB1, SETD2, SGMS2, SH3RF2, SHFL, SHROOM1, SHTN1, SIAH3, SIRT2, SIX1, SKI, SLAMF1, SLC10A4, SLC23A1, SLC24A5, SLC25A38, SLC25A6, SLC2A10, SLC38A5, SLC39A14, SLC44A2, SLC6A4, SLC7A11, SLCO3A1, SLF1, SMAD2, SMARCAD1, SMARCC1, SMO, SMPD4, SNAP25, SNAPIN, SNW1, SOCS3, SOCS4, SOCS5, SOST, SOX11, SP100, SPART, SPI1, SPIDR, SPINK1, SPIRE2, SPTBN2, SPTBN5, SRC, SRD5A1, SRGAP2C, STAR, STAT3, STAT5A, STAT6, STK33, STK36, STK40, STX4, STYXL1, SULT2A1, SUMO1, SUSD2, SYCP3, SYF2, SYK, SYT6, SYVN1, TAC1, TANC1, TBC1D21, TBP, TDRD7, TENM3, TFAP4, TFRC, TGFB3, TGFBR2, TGFBR3, THBS1, THRAP3, TIRAP, TLR2, TLR5, TLR8, TLR9, TMEM106B, TMEM175, TMOD1, TMOD3, TMSB10, TMSB15A, TMTC2, TNF, TNFRSF11A, TNFRSF13C, TNFSF12, TNFSF18, TNFSF4, TNIK, TNNI3, TNNT1, TNPO1, TNR, TOP2A, TP73, TPCN2, TRAF6, TRIM6, TRIP12, TRMT2B, TRPC3, TRPM2, TRPM4, TRPV1, TRPV4, TSC1, TSPAN6, TSPY8, TTC21B, TUT4, TWF1, TWIST2, TYMP, UBB, UBE2I, UBE2J2, ULK1, UPF1, UPF3A, USP43, USP7, USP8, VAC14, VAMP8, VANGL2, VAPA, VARS1, VDAC1, VEGFD, VPS35, WASL, WDR77, WDTC1, WNT11, WNT3A, WNT4, WT1, XDH, XRCC5, YWHAE, ZBTB7A, ZC3H12A, ZC3H3, ZFP90, ZFPM2, ZFYVE19, ZNF366, ZNF653, ZRANB3
Column: bt-30-1-98-supple2.xlsx-GO_BP-Unnamed_140

Genes (879): ABCB7, ABHD1, ABITRAM, ABL1, ACER2, ACKR3, ACLY, ACOT4, ACP1, ACSL3, ACSL6, ACTR3B, ACVRL1, ADAMTS16, ADGRF1, ADORA2A, ADRB2, AGK, AGT, AKIRIN1, AKT1, ALDOC, ALOX12, ALOX15B, ALOX5, ALOX5AP, ANAPC11, ANGPT1, ANGPT4, ANO5, APC, APLF, APLN, APLNR, APOA5, APOB, APOE, APP, AQP9, ARF1, ARG2, ARHGAP27, ARHGDIB, ARHGEF2, ARHGEF26, ARID1A, ARID2, ARID5B, ARRB2, ARTN, ASAH2B, ASB6, ASIC1, ASPH, ASTL, ATF4, ATG5, ATM, ATP1A2, ATP2A2, ATP2B4, ATP6AP1, ATP6V0A2, ATP6V1C1, ATR, ATRX, B4GALT2, BANK1, BANP, BBC3, BBS1, BCCIP, BCL6, BECN1, BIRC2, BLCAP, BLK, BMPR2, BRCA1, BRCA2, BRINP2, BTBD18, BTG2, BTK, BUB1B, C10orf90, C1QB, C1QBP, C1QTNF12, C1QTNF4, C2CD3, C6orf89, C9, CACNA1C, CACYBP, CADPS, CALM1, CALM2, CAMSAP2, CAPNS1, CARD11, CAV1, CBLN1, CCKAR, CCL17, CCL19, CCL2, CCL22, CCL5, CCL7, CD200, CD247, CD34, CD38, CD4, CD55, CD74, CD86, CD9, CDH1, CDH23, CDK1, CDK19, CEACAM1, CEP152, CEP290, CFAP73, CHD7, CHEK2, CHI3L1, CHMP2B, CHMP4C, CHODL, CHRNA7, CHSY3, CHUK, CIAPIN1, CIRBP, CITED4, CLCN2, CLEC4C, CLEC9A, CLN8, CLU, CNGA1, CNOT1, CNPY4, CNTF, CNTFR, CNTN1, COL1A1, COL5A2, CORO1C, CORT, COX6A2, COX7C, CPAP, CREB3L4, CRKL, CRYBB3, CRYGD, CSF1R, CSF3, CSHL1, CSNK1A1L, CSNK2B, CSPG4, CSRP3, CUEDC2, CUL3, CUL4B, CUL9, CUX2, CXCL11, CXCL12, CXCL6, CXCR2, CYBA, CYBB, CYP1A2, CYP1B1, CYP2A13, CYP2C19, CYP7A1, CYTL1, DAB2, DAB2IP, DAG1, DAXX, DAZ1, DAZAP1, DCAF13, DCC, DCN, DDI2, DDIT3, DDRGK1, DDX39A, DDX49, DEFA4, DEFB103A, DEFB128, DHX36, DHX38, DIAPH1, DKK1, DLG1, DLG4, DMTN, DNAJB2, DNAJC5, DNMT3B, DOCK1, DPYSL3, DRD2, DUOX1, DUSP12, DVL1, DZIP1, E2F7, ECT2, EDA2R, EDEM2, EDN1, EFNA2, EFNB1, EFNB3, EGLN1, EGLN3, EIF2AK4, EIF2B5, EIF4EBP2, EIF4G2, ELL3, ELOVL5, ENDOU, ENPP1, ENPP6, EP300, EPB41L5, EPHA7, EPHA8, EPHB3, EPN1, EPS8, ERBB2, ERBIN, EREG, ERI1, ESR1, ETV2, EXOC2, EXT1, F2, F2RL1, FADS3, FAM20C, FBF1, FBLL1, FBN1, FBXL14, FCN2, FERMT3, FEZF1, FFAR3, FGF10, FGF13, FGF19, FGF23, FGF8, FGFR1, FGG, FKBP1A, FLNA, FLRT1, FMR1, FOLR1, FOLR3, FOXC1, FOXO1, FOXO3, FOXO4, FOXP2, FOXP3, FPR2, FREM2, FURIN, FYN, FZD9, FZR1, GADD45A, GAL, GALNT3, GALR2, GATA4, GATA5, GBA1, GCKR, GCM1, GGT6, GHRL, GIT1, GJA5, GLI2, GLMN, GLO1, GMFB, GNA11, GOLGA2, GPAM, GPAT2, GPR149, GPX3, GRB2, GREB1L, GRIA4, GRIN2A, GRN, H1-4, H3C1, H4C3, H4C4, HACD1, HACD2, HADHA, HAUS5, HBEGF, HBZ, HCK, HCRTR2, HDAC4, HDGFL3, HES5, HEY1, HEY2, HGS, HIBCH, HIP1R, HIRA, HLA-DMB, HLA-E, HLA-G, HLF, HLX, HMGB2, HMGCS2, HMGN3, HNF1B, HNF4A, HNRNPA1, HOXA5, HOXA9, HOXD13, HP1BP3, HRG, HSD3B1, HSF1, HSP90AA1, HSP90AB1, HSPA5, HSPA8, HTR1E, ICAM1, ID1, ID2, ID4, IFNG, IFNW1, IFT25, IFT38, IGF1, IKBKE, IL10, IL10RA, IL13, IL18R1, IL1B, IL1R2, IL21, IL23R, IL33, IL5, ILDR1, INHBA, INHBC, INPP5F, INTU, IPMK, IQGAP1, IRF6, IRGM, IRS2, ITGA1, ITGA2, ITGA3, ITGB1, ITGB1BP1, ITGB2, IVD, JAG1, JAK2, JPH1, JUN, KAT2A, KCNB1, KCNE1, KCNE4, KCNRG, KCNV1, KDM1A, KDM5C, KEAP1, KIAA0319, KIF4B, KIN, KIRREL1, KLF12, KLF15, KLHL12, KLHL3, KLRK1, KPNB1, KRT84, KRTAP22-1, KRTAP6-1, L3MBTL1, LACRT, LAMP3, LAPTM4B, LATS2, LDLRAD4, LEF1, LEP, LGMN, LHCGR, LHX2, LILRB1, LIN54, LMTK2, LOC102724197, LPAR3, LRG1, LRP1, LRP6, LRP8, LRRK2, LRTM2, LSM5, MAD1L1, MAGED1, MAGI2, MAP2, MAP3K1, MAP3K13, MAP3K20, MAP3K5, MAP3K7, MAP6D1, MAP9, MAPK1, MAPK14, MAPK7, MAPT, MAS1, MBTPS2, MCEMP1, MCHR1, MDM2, MECP2, MED10, MEIS1, MEN1, METTL2A, MFHAS1, MGST1, MITD1, MKI67, MLH1, MMP12, MMP14, MNAT1, MOCS3, MPC2, MPEG1, MRC1, MRPS35, MSX1, MUC1, MUCL1, MUL1, MYC, MYO15A, MYO5A, MYO9A, MYOCD, NACC2, NBAS, NBR1, NCBP1, NCOA3, NCOA7, NCS1, NDUFB4, NEUROD4, NF1, NFKBIA, NFKBID, NFYA, NID1, NLGN1, NLRC3, NOC2L, NOS1, NOTCH1, NOTUM, NOX5, NPAS4, NPHP3, NPS, NPSR1, NR1H4, NRCAM, NRG1, NRK, NRP1, NRXN2, NSG1, NT5C3A, NTAN1, NTRK2, NUDT16L1, NUP107, NUP133, NUP155, NUPR1, NYAP2, OPN1LW, OPRK1, OR2F1, OR2T10, OR4C3, OR6Q1, ORMDL3, OSCAR, OSR2, OTP, OVOL1, P2RY1, P2RY12, PABPC1, PAFAH1B1, PANK1, PAQR5, PARD3, PARK7, PAX2, PAX5, PAX6, PAXIP1, PCGF3, PCID2, PCSK9, PDE4B, PDGFA, PDGFRA, PDGFRB, PDK2, PDK4, PDZD8, PEA15, PEBP1, PEX13, PFKM, PFN2, PHC1, PHF23, PHLDA3, PHPT1, PIGB, PIGN, PIH1D1, PIK3CA, PIK3CB, PIK3R1, PKP4, PLA2G10, PLA2G12B, PLA2G6, PLCB1, PLCD1, PLCH2, PLCL2, PLGRKT, PLXNA4, PLXND1, PML, PNKD, POLA1, POLB, POLR2D, PON1, PPARA, PPEF2, PPFIA4, PPIC, PPIL2, PPM1A, PPP1CB, PPP1R3B, PPP1R9A, PPP3CC, PPT1, PRAG1, PREX1, PRKACA, PRKAR1A, PRKCZ, PRKD1, PRKN, PROX1, PRPSAP2, PSEN1, PSG4, PSMA1, PSMA6, PSMA8, PSMB1, PSMB10, PSMB11, PSMB5, PSMB6, PSMC5, PSMD11, PSMD12, PSMD3, PSMD5, PSME3IP1, PSMF1, PTCRA, PTEN, PTGDS, PTGS2, PTK2B, PTK7, PTN, PTPN11, PTPN18, PTPN2, PTPRC, PUS1, PYDC1, PYDC2, PYGO2, RAB21, RAB29, RAB31, RAC1, RAC2, RAD52, RAG2, RALGPS2, RAPGEF6, RARA, RARRES2, RB1CC1, RC3H2, RCC1L, RDX, RELA, RELL1, RERE, RFX6, RGCC, RHOA, RHOJ, RHOQ, RHOU, RIF1, RIMS3, RIOK2, RIPK1, RIPK3, RNASE10, RNF40, RNF5, RNPEP, RPGRIP1, RPL19, RPL23, RPL41, RPL7A, RPS12, RPS16, RPS27, RPS6KB1, RRM1, RSPO2, RTRAF, RUFY3, RUNX1, RUNX2, S100A12, S1PR2, SAMHD1, SAMSN1, SAR1A, SC5D, SCGB1A1, SCN1B, SCN5A, SDHA, SELENOS, SEMA3D, SEMA5A, SEMA5B, SEMA6A, SETD5, SETD6, SETX, SFXN1, SGTB, SH3BP1, SH3GLB1, SH3PXD2B, SH3RF2, SHANK1, SHISA5, SHOX2, SIRPA, SIX1, SKAP1, SKI, SKIL, SLC1A3, SLC1A5, SLC25A19, SLC26A4, SLC26A5, SLC26A8, SLC35F6, SLC39A14, SLC45A3, SLC4A11, SLC5A11, SLC7A11, SLC7A14, SLC8A1, SLCO1B3, SLX1B, SMAD3, SMARCD3, SMO, SMUG1, SNAI2, SNCB, SNF8, SNX18, SNX32, SNX4, SNX9, SOCS5, SOX15, SOX4, SPATA24, SPHK1, SPIDR, SPP1, SPPL3, SPRED1, SREBF1, SSB, ST18, STAB2, STAT5B, STAT6, STAU1, STK3, STOX1, STRA6, SWAP70, SYNJ2BP, SYT3, SYT8, SYT9, TACR2, TADA2A, TAOK1, TAS1R2, TAS2R13, TBX2, TEC, TESK1, TEX14, TGFB1, TGFBR2, TGM2, THEM5, THOC5, THPO, TIGAR, TIMM10B, TLR8, TMEM115, TMEM97, TMOD1, TMOD2, TMSB4X, TMTC3, TNF, TNFAIP3, TNFSF9, TNKS2, TNN, TNNT1, TNNT2, TOMM20, TOP3A, TP63, TP73, TPR, TRAK2, TRAM2, TRIB3, TRIM6, TRIM68, TRIP13, TRPC5, TRPC6, TRPV1, TSC2, TSHR, TSPAN6, TSPO, TSPYL5, TTC8, TUT7, TYROBP, UBE2D1, UBE2I, UBE3A, UBQLN1, UNC13D, UQCRQ, UTP25, VAMP2, VAMP7, VCP, VDAC2, VDAC3, VHL, VMA22, VPS16, VSIG4, VSIR, WARS1, WDFY2, WDR48, WFS1, WHAMM, WHRN, WNT7A, WWOX, XCR1, XRRA1, YWHAB, YY1, ZACN, ZBTB1, ZBTB14, ZBTB7A, ZCCHC4, ZFPM1, ZNF580, ZNF597, ZNF830, ZNRF4, ZP4, ZPR1, ZSWIM4
Column: bt-30-1-98-supple2.xlsx-GO_BP-Unnamed_141

Paper: PMC8724844 (part 60 of 138)
